Paper: PMC5438348
Gene lists read by software from the paper's tables and supplementary files (Rummagene). Names were converted to human gene symbols, whatever the organism studied; row order is not kept.

Column: 41598_2017_2257_MOESM3_ESM.xls-K562_OG_TSG_CCG-Proximal_to_PSE
Caption: to tumor suppressor genes through chromatin interactions (Figs 2a and 3f; Tables S1 and **S2**)  Supplementary Table 2
Genes (24): POLR2A IGF2BP1 KIF5A LZTR1 CDC73 RBM39 PPT2 PCBP1 TUBA1B STRIP2 MLLT11 FHL3 MAPK1 U2AF1 ATPSCKMT INTS7 H3C2 EIF2S2 TXNRD1 BCLAF1 CCND3 IFITM1 NFE2L2 ETV1

Column: 41598_2017_2257_MOESM3_ESM.xls-K562_OG_TSG_CCG-Unnamed_1
Caption: to tumor suppressor genes through chromatin interactions (Figs 2a and 3f; Tables S1 and **S2**)  Supplementary Table 2
Genes (48): MBNL1 SIN3A CDKN2C ARID4B RXRB PRPF40A ATM TP53 CCND3 BCOR HNRNPD STAG2 DDX3X MBD6 INO80 ZFP36L2 KMT2E HAUS8 EMG1 MLH1 LARP1 RPL22 LDB1 LUC7L2 DYRK1A GSE1 ZFP36L1 CCPG1 RBM15 SRSF1 TNRC18 THUMPD3 TRIM59 TBL1XR1 IRF2BP2 RNF217 ARID1A SPRED2 CDKN1B NAA15 FUBP1 PTCH1 KANSL1 CHD2 RAPGEF6 SPEN NFE2 CIC

Column: 41598_2017_2257_MOESM3_ESM.xls-K562_OG_TSG_CCG-Unnamed_2
Caption: to tumor suppressor genes through chromatin interactions (Figs 2a and 3f; Tables S1 and **S2**)  Supplementary Table 2
Genes (63): SEPTIN5 ARID1A GATA2 MLLT11 PICALM TBL1XR1 PIERCE2 CLTC EWSR1 PDE4DIP H4C9 DAXX RBM15 MLLT6 CDC73 SMAD3 MLH1 DDIT3 ETV1 PRCC CREB3L2 ATM HMGA1 EPS15 MAPK1 H3C2 HNRNPA2B1 NFE2L2 CLIP1 SH2B3 LYL1 XPO1 RPL22 CBFA2T3 CCND3 STAG2 FUBP1 MLLT10 RHOH SPEN CDKN2C RNF213 TAL1 H3-3B LMNA LZTR1 CDKN1B CALR STAT5B PTCH1 TP53 DDX3X GATA1 NUP214 TRAF7 TNFAIP3 SRSF2 CIC U2AF1 MDM4 PIM1 BCOR TRIM27

Column: 41598_2017_2257_MOESM3_ESM.xls-K562_OG_TSG_CCG-Distal_to_PSE
Caption: to tumor suppressor genes through chromatin interactions (Figs 2a and 3f; Tables S1 and **S2**)  Supplementary Table 2
Genes (26): FAM8A1 POLR2A PPP6C MAP2K1 MCM7 CIZ1 CDC73 NBPF1 SAP30 THRA ZNRF2 LZTR1 REXO2 PRPF8 HRAS IFITM1 SBNO1 NFE2L2 CCND3 MYC H3C2 IGF2BP1 GNAS ATPSCKMT MAPK1 MYD88

Column: 41598_2017_2257_MOESM3_ESM.xls-K562_OG_TSG_CCG-Unnamed_4
Caption: to tumor suppressor genes through chromatin interactions (Figs 2a and 3f; Tables S1 and **S2**)  Supplementary Table 2
Genes (46): PHACTR4 SPSB2 PTCH1 ACIN1 ARHGEF25 CHD2 TMEM63A THRAP3 RUFY2 CCND3 CTDNEP1 GPS2 KMT2D CCDC88A MAZ AFF4 MBNL1 RXRB NFE2L3 NUP98 KHDC4 AAMP SPEN CNOT3 ATR GAPVD1 TBL1XR1 DUSP16 NAA25 MARF1 THUMPD3 SENP3 BRCA1 BAX ARID1A IRF2BP2 CSNK2A1 NIT1 PUS7 TP53 SBNO1 BIRC6 SMC4 RERE CHD3 TOP2B

Column: 41598_2017_2257_MOESM3_ESM.xls-K562_OG_TSG_CCG-Unnamed_5
Caption: to tumor suppressor genes through chromatin interactions (Figs 2a and 3f; Tables S1 and **S2**)  Supplementary Table 2
Genes (63): NUP98 WAS SRSF3 FUS CBL EZR H3C2 DAXX TFRC TET1 TBL1XR1 H3-3A LYL1 CALR SEPTIN5 HSP90AB1 DDX6 CCND3 ARID1A XPO1 SET TP53 CLIP1 MUTYH MYCL RPL10 MAPK1 NTRK1 ATF1 HRAS PRCC PPP6C MYD88 PIM1 FANCC GNAS LASP1 MYC SPEN SDHB LZTR1 HMGA1 MAP2K1 H3-3B CDK4 BRCA1 CREB3L1 NSD3 USP8 NFE2L2 TPM3 H4C9 THRAP3 PTCH1 AFF4 ATR KMT2D CDC73 CLTCL1 CNOT3 NACA DDX10 TAL1

Column: 41598_2017_2257_MOESM3_ESM.xls-K562_OG_TSG_CCG-Distal_to_DSE
Caption: to tumor suppressor genes through chromatin interactions (Figs 2a and 3f; Tables S1 and **S2**)  Supplementary Table 2
Genes (8): IFITM1 JUN PIK3CB STAT3 LRP12 LZTR1 XPR1 MYC

Column: 41598_2017_2257_MOESM3_ESM.xls-K562_OG_TSG_CCG-Unnamed_7
Caption: to tumor suppressor genes through chromatin interactions (Figs 2a and 3f; Tables S1 and **S2**)  Supplementary Table 2
Genes (5): TBL1XR1 HERC1 ARID1A THRAP3 IRF2BP2

Column: 41598_2017_2257_MOESM3_ESM.xls-K562_OG_TSG_CCG-Unnamed_8
Caption: to tumor suppressor genes through chromatin interactions (Figs 2a and 3f; Tables S1 and **S2**)  Supplementary Table 2
Genes (18): EZR STAT3 PIM1 TBL1XR1 THRAP3 TRIM27 LMO2 LZTR1 ARID1A JUN XPC PICALM TRIM24 HSP90AA1 STAT5B MYC MUTYH GATA2

Column: 41598_2017_2257_MOESM3_ESM.xls-K562_OG_TSG_CCG-Proximal_to_PBD
Caption: to tumor suppressor genes through chromatin interactions (Figs 2a and 3f; Tables S1 and **S2**)  Supplementary Table 2
Genes (36): MLLT11 MECOM CUL1 KCNMB3 KIF5A USP25 GNAS H3C2 SAMSN1 XPOT ETV1 SOS1 IGF2BP1 BZW2 CDC73 PAN3 PSPH STRIP2 SOCS2 BCLAF1 TPST2 PCBP1 TRA2B PANK3 CSNK1E GEN1 FHL3 ARF4 INTS7 MYC IFITM1 NFE2L2 SMARCA2 MAPK1 MBOAT2 CCND3

Column: 41598_2017_2257_MOESM3_ESM.xls-K562_OG_TSG_CCG-Unnamed_12
Caption: to tumor suppressor genes through chromatin interactions (Figs 2a and 3f; Tables S1 and **S2**)  Supplementary Table 2
Genes (75): RBM15 TCF4 KMT2E ZFP36L2 RAD21 FANCM MBNL1 CIC SPEN MBD6 ARID1A ID3 CCDC18 CCDC88A SPRED1 BCOR MAP4K3 MLH1 KMT2D JMJD1C ST8SIA6 TP53 HNRNPD STK11 SIN3A GSE1 CDC27 LDB1 CHD2 PRPF40A CCPG1 CCND3 PTCH1 RNF217 ZFP36L1 INTS13 STAG2 FUBP1 NAA15 USP9X TMPO RBM26 IRF2BP2 ARID4B TBL1XR1 PTEN TNRC6B LARP1 SMAD2 ING1 CDKN1B DYRK1A NIPBL KMT2C SMC4 PAN3 TNRC18 ARID2 ELF1 RUNX1 RAPGEF6 RBBP6 RPL22 CDKN2C NDUFC2 KANSL1 DDX3X MAZ IVNS1ABP CPEB2 CDK12 ATM NFE2 ARID1B KMT2A

Column: 41598_2017_2257_MOESM3_ESM.xls-K562_OG_TSG_CCG-Unnamed_13
Caption: to tumor suppressor genes through chromatin interactions (Figs 2a and 3f; Tables S1 and **S2**)  Supplementary Table 2
Genes (103): MITF HIF1A GNAS GATA2 LYL1 PCM1 H4C9 EIF3E EIF4A2 LMNA ARID1A GATA1 PRCC MYB KMT2D FUBP1 CDKN1B SRSF2 TNFAIP3 RBM15 PICALM NSD3 SRSF3 EPS15 TBL1XR1 CNBP SMAD3 PIM1 CLTC CDKN2C TRAF7 STAT5B HSP90AB1 H3C2 KMT2C STK11 MECOM BMPR1A STAG2 ARHGEF12 SH2B3 LMO2 RAD21 CDK4 RPL22 NCOA4 SPEN IKZF1 CDC73 KMT2A DDX3X TFRC TOP1 ATM LSM14A PER1 TAL1 MLLT11 JAK2 NFE2L2 REL CDK6 XPO1 PTEN LCP1 SEPTIN9 FBXO11 FOXL2 GMPS MYC AFF1 PIERCE2 CCND3 RHOH CBFA2T3 MSN CIC SMAD2 ETV1 PTCH1 MAML2 HNRNPA2B1 LASP1 CCND2 TPM3 FOXP1 BTG1 MAPK1 CREB1 MLH1 RNF213 NACA PDE4DIP DDIT3 TP53 BCOR RUNX1 ARID1B ARID2 CDK12 MLLT6 CREB3L2 HSP90AA1

Column: 41598_2017_2257_MOESM3_ESM.xls-K562_OG_TSG_CCG-Distal_to_PBD
Caption: to tumor suppressor genes through chromatin interactions (Figs 2a and 3f; Tables S1 and **S2**)  Supplementary Table 2
Genes (34): EZH2 FAM8A1 FBXO22 MAP2K1 CDC73 KCNMB3 TRA2B PSMC3IP PPP6C NUBP2 SBNO1 CCND3 CSNK1E POLR2A IGF2BP1 PIK3CA TUBA1B INTS7 FAM184A H3C2 LZTR1 SAMSN1 CHD4 SPATS2 BRSK1 RNF2 HRAS ATPSCKMT TRIM23 IKZF5 PSPH ANAPC1 SF3B1 NFE2L2

Column: 41598_2017_2257_MOESM3_ESM.xls-K562_OG_TSG_CCG-Unnamed_15
Caption: to tumor suppressor genes through chromatin interactions (Figs 2a and 3f; Tables S1 and **S2**)  Supplementary Table 2
Genes (47): TFAM NFE2L3 NFE2 ARID2 ELF1 PTCH1 ARHGEF25 GPS2 JMJD1C DUSP16 RXRB LMBRD2 PBRM1 MBD6 CNOT3 DENND6A IVNS1ABP CDKN1A BCORL1 PUS7 MAZ GAPVD1 CCND3 ATR CCDC88A PHACTR4 BRSK1 TP53 TRIM59 CHD3 RUFY2 RUNX1 CTCF TNRC6B RERE SBNO1 PTEN KBTBD7 HNRNPD SPRED2 KMT2D AAMP MARF1 KHDC4 SENP3 MBNL1 NUP98

Column: 41598_2017_2257_MOESM3_ESM.xls-K562_OG_TSG_CCG-Unnamed_16
Caption: to tumor suppressor genes through chromatin interactions (Figs 2a and 3f; Tables S1 and **S2**)  Supplementary Table 2
Genes (69): TET1 TSC2 CDC73 LCP1 NBN PLCG1 TP53 BCORL1 PPP6C LASP1 MAP2K1 CALR TFRC H4C9 GOPC HSP90AA1 RPL10 RUNX1 NUP98 CLTC LZTR1 DDIT3 EZH2 ATF1 SRSF3 EIF4A2 H3C2 NSD3 HRAS SRSF2 CCND3 DDX6 AFF1 HSP90AB1 XPC XPO1 TRAF7 CNOT3 PCM1 CLIP1 CBL NAB2 MUC1 NACA SEPTIN9 PRCC ATR FANCC TTL NTRK1 RECQL4 PTEN ETV5 PTCH1 PBRM1 H3-3A ARID2 DDX10 MDM4 ZNF384 FUS CHD4 CTCF PIK3CA DAXX KMT2D SF3B1 NFE2L2 CDK4

Column: 41598_2017_2257_MOESM3_ESM.xls-K562_OG_TSG_CCG-Unnamed_19
Caption: to tumor suppressor genes through chromatin interactions (Figs 2a and 3f; Tables S1 and **S2**)  Supplementary Table 2
Genes (6): H4C9 EZH2 STAT3 STAT5B MYC AFF1

Column: 41598_2017_2257_MOESM3_ESM.xls-MCF7_OG_TSG_CCG-Unnamed_1
Caption: to tumor suppressor genes through chromatin interactions (Figs 2a and 3f; Tables S1 and **S2**)  Supplementary Table 2
Genes (5): APPBP2 TNRC18 GATA3 FOXA1 PPM1D

Column: 41598_2017_2257_MOESM3_ESM.xls-MCF7_OG_TSG_CCG-Unnamed_2
Caption: to tumor suppressor genes through chromatin interactions (Figs 2a and 3f; Tables S1 and **S2**)  Supplementary Table 2
Genes (7): COX6C FOXA1 ESR1 GATA3 TRIM33 H3-3B RARA

Column: 41598_2017_2257_MOESM3_ESM.xls-MCF7_OG_TSG_CCG-Unnamed_4
Caption: to tumor suppressor genes through chromatin interactions (Figs 2a and 3f; Tables S1 and **S2**)  Supplementary Table 2
Genes (6): CDKN1B PPM1D CSDE1 APPBP2 CHD2 IRF2BP2

Column: 41598_2017_2257_MOESM3_ESM.xls-MCF7_OG_TSG_CCG-Unnamed_5
Caption: to tumor suppressor genes through chromatin interactions (Figs 2a and 3f; Tables S1 and **S2**)  Supplementary Table 2
Genes (7): ESR1 CHEK2 MYC CLTC CDKN1B HIF1A DDX6

Column: 41598_2017_2257_MOESM3_ESM.xls-MCF7_OG_TSG_CCG-Unnamed_8
Caption: to tumor suppressor genes through chromatin interactions (Figs 2a and 3f; Tables S1 and **S2**)  Supplementary Table 2
Genes (5): HIF1A ESR1 MYC ZFHX3 GATA3

Column: 41598_2017_2257_MOESM3_ESM.xls-MCF7_OG_TSG_CCG-Proximal_to_PBD
Caption: to tumor suppressor genes through chromatin interactions (Figs 2a and 3f; Tables S1 and **S2**)  Supplementary Table 2
Genes (38): SHB H2BC18 GLRA3 EPHA6 SIAH2 RPL39 CAST MYC ERBB3 CUL3 NFE2L2 ARF4 RBM39 UBQLN2 TRA2B INTS7 POLR2A SIPA1L1 MYD88 JUN BCLAF1 ENAH EPHA7 FGD6 PLK2 LNX2 SMARCA2 H3C2 KCNMB3 AR ZBTB7A KRT15 GNAS SAP30 PCBP1 TUBA1B BZW2 KLF4

Column: 41598_2017_2257_MOESM3_ESM.xls-MCF7_OG_TSG_CCG-Unnamed_12
Caption: to tumor suppressor genes through chromatin interactions (Figs 2a and 3f; Tables S1 and **S2**)  Supplementary Table 2
Genes (108): BMPR2 MAP3K1 DDX3X ZFP36L2 TET2 SMAD7 INTS13 ELF3 WBP1 ARID2 WAC ZMYM2 KMT2E ARID1B MYO6 CHD3 IRF2BP2 TMPO NPM1 RUNX1 ARID4B DUSP16 TBL1XR1 BRMS1 CTNND1 FAT1 HECTD1 STIP1 CDKN2C GGNBP2 PPM1D PBRM1 STAG2 MBD6 SPEN CSDE1 TP53 TRIP12 ELF1 NCOR1 FOXA1 SIN3A HS6ST1 FOSL2 KANSL1 MAZ CDKN1B FUBP1 ARID1A PCDH7 PRPF40A MKI67 CPEB2 INPP4B KMT2C BCOR ING1 SMARCA4 ZFP36L1 ATRX GATA3 MLH1 CHD2 ERRFI1 DYRK1A EMG1 RAPGEF6 JMJD1C TCF7L2 AJUBA MAP4K3 USP9X ZFHX3 GSE1 SMC4 KHDC4 RBM15 PTEN BCORL1 KMT2D NIPBL TNRC18 YTHDC1 KMT2A HNRNPD BAZ2B WWP1 CDH1 CDK12 PIK3R1 LARP1 MYBL1 ARID5B EIF2AK3 PAWR KDM6A CUX1 SRSF1 ADAMTS19 PTPRK SFPQ EP300 TBX3 CUL3 RBBP6 FANCM RNF43 RPL18

Column: 41598_2017_2257_MOESM3_ESM.xls-MCF7_OG_TSG_CCG-Unnamed_13
Caption: to tumor suppressor genes through chromatin interactions (Figs 2a and 3f; Tables S1 and **S2**)  Supplementary Table 2
Genes (124): BCORL1 CDH1 COX6C NCOR1 CLTC LSM14A KAT6B ARHGEF12 GNAS ERBB3 EWSR1 SRSF3 CHEK2 LASP1 SMARCA4 ZMYM2 ZFHX3 TCF7L2 EXT1 KMT2D HSP90AA1 ARID1B CCDC6 KLF6 TBX3 CDK12 HOXC13 MDM2 SEPTIN9 MYD88 BCOR DDIT3 FAT1 GATA3 TET2 ETNK1 XPO1 H3-3A SMAD3 FUS MNX1 FOXO3 MAP3K1 SRSF2 EIF4A2 ARID1A AR PRCC CDK6 KMT2C ACKR3 PICALM EZR SS18L1 RBM15 PDGFB FUBP1 ATP1A1 DDB2 STAG2 PBRM1 PATZ1 JAK2 RARA HIF1A SFPQ MLLT3 TPR SDC4 PIK3R1 NPM1 RNF43 DDX3X PTEN CDKN2C NAB2 KDM6A MAFB SOX2 MLH1 NFE2L2 MLLT6 PTPRK CDKN1B ESR1 EP300 MUC1 FBXO11 RUNX1 NUMA1 TRAF7 H3C2 TP53 MYB DNAJB1 JUN CCND1 FOXP1 NCOA2 DDX5 NACA KLF4 NFIB SBDS ATRX HNRNPA2B1 SPEN H3-3B TBL1XR1 KMT2A FANCA ZNF384 TRIM33 CUX1 BCL3 HOOK3 SUFU ARID2 BTG1 FOXA1 BCL6 PDE4DIP MYC PBX1

Column: 41598_2017_2257_MOESM3_ESM.xls-MCF7_OG_TSG_CCG-Distal_to_PBD
Caption: to tumor suppressor genes through chromatin interactions (Figs 2a and 3f; Tables S1 and **S2**)  Supplementary Table 2
Genes (15): NRAS ERBB3 H3C2 TUBA1B MYC NFE2L2 SAP30 POLR2A PSMC3IP PCBP1 GNAS NUBP2 MCUR1 PSMA3 PPT2

Column: 41598_2017_2257_MOESM3_ESM.xls-MCF7_OG_TSG_CCG-Unnamed_15
Caption: to tumor suppressor genes through chromatin interactions (Figs 2a and 3f; Tables S1 and **S2**)  Supplementary Table 2
Genes (37): MOAP1 BABAM2 LARP1 FANCM AAMP CHD3 CNOT3 APPBP2 DENND6A CTDNEP1 DUSP16 KHDC4 CDKN1B RPL18 ANKRD46 PLEKHA6 HNRNPD SPSB2 CSDE1 GAPVD1 MGAT2 THUMPD3 BCOR SPEN BAZ2B CDKN1A RBBP6 ZNF768 C2CD5 PRKRA KMT2D INPP4B DPY19L4 STK11 TNRC18 ZMYM2 CIC

Column: 41598_2017_2257_MOESM3_ESM.xls-MCF7_OG_TSG_CCG-Unnamed_16
Caption: to tumor suppressor genes through chromatin interactions (Figs 2a and 3f; Tables S1 and **S2**)  Supplementary Table 2
Genes (41): FANCA DNAJB1 NACA BRIP1 TRIM33 MUC1 NFKB2 MLLT6 NFE2L2 SOX2 TPM3 CDKN1B NRAS CIC FOXP1 PDGFB ZCCHC8 TRIM27 USP8 SPEN CLTC STK11 RPL10 NUMA1 DAXX SRGAP3 NAB2 H3C2 NBN SMAD3 CHEK2 KMT2D BCOR MYC ERBB3 CNOT3 DDX6 GNAS RECQL4 ZMYM2 RARA
